Paper: PMC7997806 (part 5 of 7)
Source: Rummagene, which extracts columns of genes from supplementary tables. Genes are given as human symbols even where the study used another organism, and not in the table's order.

Column: 41397_2020_194_MOESM2_ESM.xlsx-MAGMA_GENE_MAP_ALL-GENE
Caption: Six genes surpass a gene-based adjusted threshold for significance (Bonferroni adjusted p value < **1**)  Supplementary Table 1
Genes (1388): RNLS, OSGIN1, CNIH3, PLXNC1, LNP1, PDE11A, LRRTM3, KIAA1549L, DCC, MBD3L1, SIPA1L1, NSG2, USP24, MEGF11, TMEM150C, DMGDH, SORCS3, SH3BP4, SLC14A2, PRKG1, PPARGC1A, ELP4, CAPZB, NSMAF, GAD2, KCNJ6, CLVS1, ERBB4, DNAH17, CACHD1, PLAGL1, ROR1, SRGAP1, SKAP1, POU2AF1, PYGL, CARD8, ADGRF3, TSHZ2, CDH20, ZNF544, ABCC6, CEP128, ATXN7L1, NRXN3, BCL2L14, CNTN4, RPGRIP1L, SLC44A5, CPED1, FTO, OXR1, ST3GAL6, WWC1, CCDC88C, IQGAP1, ACOT12, THSD4, KIRREL1, SGK3, ELSPBP1, APBB1IP, HBE1, SLC35F3, AKAP7, CLEC16A, LRCH1, ARAP2, GON4L, LHFPL3, E2F3, MED12L, ZP3, GRHL2, NGF, HK1, SPOCK1, GTF2E2, HOXC6, GALNT18, APBB2, IL1RAP, SGK1, MYO1E, TRPC4, SHANK2, CAMK1D, COX19, SMOC1, CCDC102B, FAT1, EGR2, SYT3, PARVB, FBN1, SLC4A4, SLC25A48, PFKFB3, TOX2, KCND2, RFC3, SGCD, PAM16, CAMTA1, MYO10, COL14A1, IL6ST, RIN3, LRP12, PLXNA4, NRXN1, HIF3A, IDUA, MBOAT2, ADAMTS16, CDIN1, CTCF, CAB39L, UNC5C, ROR2, CRACR2A, DSCAM, BEGAIN, EPB41L4B, SUMF1, MYO1C, SLC7A8, KIRREL3, TCF4, CARD11, DNAH12, FAM81A, NSMCE2, RIMS1, FAM135B, SLC47A1, MYOCD, ERGIC1, SHROOM3, CD44, ZSWIM9, SLC19A1, SEC14L5, RIMS2, CCDC127, NEURL1, NR2F2, MYH13, FHDC1, PTPRO, ARHGAP22, PRR5, CTNND2, BANK1, DLEU7, GLT1D1, GRID1, RNF144B, MGAT5, SSBP3, TRPM3, CROCC2, TPRG1, ARNT2, DYM, RYR1, PDE10A, KMT2C, DYSF, TG, STX8, RASGRP3, TUSC3, LRP1B, MACROD1, SAXO1, COLGALT2, PPP2R2C, ADGB, PALLD, ZNF516, LYST, MSI2, ZCCHC14, PITX2, PIEZO2, GAS7, CACNB2, MYL1, HS3ST4, SLC1A3, ANO4, TMEM132B, DRC9, VEPH1, DRAM1, BAALC, MYO1D, TRMT10A, COTL1, RAP1GAP2, SULF2, TNIK, ALK, DEK, KIAA1217, PRKCE, SRGAP3, ACADSB, RAI14, HDAC9, SULF1, TBC1D1, HPSE2, NOC3L, RPH3A, ADGRL2, WWOX, PDZRN3, MATN2, CADM2, GABBR2, NTN1, TENM4, TIAM2, WDR7, PPP1R9A, NINJ2, DISC1, FAM171A1, FHIT, SCFD2, PRDM16, LRRK1, ITGBL1, SLIT2, DGKG, PDGFD, ZNF536, NETO1, ANKFN1, PFKP, THSD7B, MRPS22, COX7B2, SPNS2, TRAP1, TGFBR3, CFAP77, ABLIM2, MCC, SDCCAG8, ABTB2, CACNA1C, PRUNE2, NDUFA10, SLC39A11, HERC3, TENT5A, TLN2, SOX5, RCAN2, ADAMTS3, RBPJ, EBF2, FAM20C, FLI1, LDB2, CFAP61, SEMA3C, TTLL11, HOMER2, RPS6KA2, TTC13, ACSM3, ZNF608, RPTOR, CAMKMT, CLNK, CRIM1, PDCD6, RAPGEF4, MRPL1, C12orf42, SYK, KCNH1, MYO16, ARHGAP44, FGF14, DAB1, XXYLT1, RNF212B, SERINC5, BRSK2, ITGB3BP, MGAM, ANO3, AFF3, GALNT9, ATP1B3, MACROD2, SGCG, TMPRSS15, RBFOX3, EFNA5, ACOXL, NTM, CSMD3, MMP24, CDH23, SSUH2, FNTB, GPR39, COMMD6, ARHGAP8, PTPRM, SLC1A1, LINGO2, PCDH9, HECW2, CROCC, RXFP1, HBG2, ITGA8, PSKH1, NXN, C16orf95, VAV2, SMYD3, MACF1, SH3PXD2A, SLC25A26, LITAF, FOXP2, LRBA, CMTM8, SLC27A6, CYP19A1, CAMK2A, MAPK4, SLC28A1, LRMDA, GLDC, CDYL2, RAP1GAP, NRG1, GRAMD1B, HOMER1, MARCHF1, EIF2B5, LAMA5, THRB, OSBP2, ARHGEF38, CACNA1D, CDH8, ITK, COLEC12, NAALADL2, SLC35F4, GLIS1, INPP4B, PCDH15, NEBL, CGNL1, MPPED1, CATSPERB, DIO2, DTHD1, VGLL2, SYN3, NTRK3, TEK, ZNF112, EBNA1BP2, CRADD, MYRIP, TIMP2, SEMA3A, BMPR1A, AIG1, PXDN, TTLL5, MTHFD1L, GFRA2, CRTAC1, SHB, USP10, LYPD6B, TRHDE, ROS1, CHST11, ADAP1, DTWD2, PDSS1, CSNK1G3, SLC16A9, PLCH1, IRAG1, UNC13C, THADA, CFAP46, ADCY8, ENPP2, TAFA1, KCNMA1, FRY, DNAH11, PID1, RGL1, ATP8A2, GALNT11, PCSK5, FOXN3, WDR86, KIDINS220, SHISA9, TAFA2, KCNIP1, NFASC, CDKL3, PIP5K1B, TENM2, LAMB4, ACYP2, CDKAL1, SIL1, WDR49, KCND3, RBM20, FRAS1, C10orf90, RCL1, ATOSA, ARHGEF28, CNTN3, GTF2A1L, MAP3K5, LOC400499, RCAN1, QTMAN, JUP, SMARCA2, CCDC85A, CCDC3, PPP4R4, SYT9, CNKSR3, ZMIZ1, STON1, ADGRG5, CDH18, CALN1, BCAS4, MECOM, TAFA4, SYNPR, TAF1B, CDK6, PAMR1, DPP10, MYOM1, SEMA6D, DYNC2I1, ALDH1A2, BEND7, RORB, CDH12, NR3C2, ABCC4, MARK4, PLA2R1, CNTN6, CTNNA2, CELF4, VAV3, UST, PCCA, ASTN1, STAB2, PRDM10, NDC1, ASTN2, AOAH, AMPH, AK2, INPP5D, CLYBL, SYT15, ADGRL3, PAK2, MASP1, ADAM19, LRFN5, HECW1, RABGAP1L, ADAM18, PPFIA2, MSRA, ZFHX3, PKNOX2, SAMSN1, ZMYND11, CACNA1E, DYNC2H1, FER, VIT, LMO7, LMTK1, CCNG2, PNPLA6, FRMD4A, ERC2, OTOF, CTBP2, ARHGEF7, RHOT1, CRHR1, CPEB1, CACNA2D3, KIAA2012, ARK2C, GABRG2, FPR2, GK5, NELL1, RIGI, LRRTM4, DNAH5, RUVBL1, DOCK6, NCALD, HEXB, INO80C, MCTP2, SPRR2B, NALF1, PAX7, TMEM117, USH2A, LTBP1, GNA14, EPS8, KLHL2, TMEM132D, ANO2, ERICH1, MGLL, IMPG1, FUT9, MMP26, COL28A1, BTBD3, ADAMTS14, KCNQ3, B4GALNT3, NTNG1, PLEKHA4, SIK2, NRG3, UTRN, CACNG3, KNCN, AFAP1, HOXB3, EEPD1, SCAPER, BMPER, GOLGA8A, IRF2, GRIA2, KCNIP4, TBC1D5, VAT1L, ALPK2, RALGAPA1, RYR2, COL23A1, RAB7A, TEX15, RFTN1, SNTG1, KLHL32, ARID4B, SHISA6, COL24A1, GFRA1, CDH13, SVOPL, KCNAB1, FOXP1, SORCS2, PTPRN2, MTPAP, NT5DC1, ERICH6B, RGS6, JARID2, ITPK1, RAB40B, PADI3, RBMS2, OSBPL10, PITPNM3, CDH11, MLPH, GRWD1, MEIS2, CCDC6, MAGI2, SLCO3A1, SLC4A10, AGAP1, LINGO1, SPAG1, SYT1, CLIP3, PARD3, ZNF385D, RASGRF1, SLC44A3, R3HCC1L, KRT86, HIVEP3, CEP290, CECR2, THSD7A, AGTPBP1, DISP1, CAST, DNM3, UCHL3, DENND4C, TENM3, EFHD1, PNLIPRP3, CPVL, ZNF813, EYA4, VTI1A, SEPTIN9, SLIT3, WDCP, CPNE4, TIAM1, ABCC1, XYLT1, PPM1H, PRKCH, MBP, AKAP19, CYP2C19, RUFY3, CCDC170, IQGAP2, GRM5, PWWP3A, CHRM3, APBA2, TFDP2, ITPKB, DPF3, HGS, PARVA, PDE3A, RARB, SLC6A11, ZNF114, PIAS1, C20orf96, ADAMTS6, CDH4, UMAD1, EGFLAM, RAP1GDS1, TMOD1, TULP3, KDM5A, CEP295NL, TTC7A, ANXA11, RNF213, SLC26A11, CHRNA7, CD96, GAP43, PLA2G4C, BCL11A, RBBP8NL, HNF4A, RAP1A, GALNT10, PRKN, USP37, GALNT17, CCSER1, LDLRAD4, TPD52, VPS13D, SEMA3E, DSCAML1, CUX1, PELI2, SNTB2, CHODL, PLCB1, ADRM1, RPH3AL, CRYL1, KCNT1, TRAPPC9, PIEZO1, TBC1D4, CLSTN2, FSTL4, ZBTB16, TMEM132E, PCSK2, LIPA, CDH6, EFCAB11, NFIA, CTNNA1, GRID2, POU6F2, ETS1, PCNX2, CD226, RCSD1, SLC22A10, SLC26A2, MTG2, TSNARE1, FSHR, COL4A2, AHRR, REDIC1, ARHGAP15, EPHA5, CTNNA3, NPSR1, PTH2R, TNRC18, EPB41L1, NLRP2, MYOM3, NEGR1, SETD7, MAD1L1, LARGE1, FNDC3B, XKR6, ARID1B, CTIF, WDPCP, KCNK13, HOXB4, ADAMTS2, SPRN, TCF7L1, ZDHHC11, NYAP2, PLEKHA6, KCNMB2, ATP10B, MYO18B, GRAMD2B, MRAP, DRC1, KLHL29, TTC39B, BCL2, RETREG1, NOL4, TMEM181, GPR137B, TANGO6, RAMP1, PAK5, CLUL1, AMZ1, LRFN2, NEK11, SLC9A9, HSD17B4, SCD5, AVEN, TNR, NKAIN2, TSPAN5, HRH3, SSPN, MUC4, TEX36, TACR1, ATP2B2, HDGF, SORBS1, CUBN, CSGALNACT1, SDK2, MTSS1, CPQ, ENKD1, SGIP1, SUSD1, NBEA, JAKMIP1, PLEKHA8, KCNH7, SPATA13, FAM168A, MAP6, KCNAB2, ZDHHC2, PLD5, SGMS1, NCKAP5, ATF7IP2, CNTN5, GALNT14, NPRL3, EXD3, CNTNAP2, INPP5A, SIK3, TSHZ3, PRICKLE2, RFTN2, EXD1, NLGN1, TMTC2, TRMT9B, LOXL2, POTEI, SAMD12, LHX2, ANKS1B, AEBP2, HHAT, CHDH, SLC26A7, GABRG3, DOCK1, PTPRG, GALNT2, PRKCB, SORCS1, CALD1, IGF2R, FSTL5, EYS, ATXN1, OLFM3, HS3ST5, TMEM135, GNAZ, CCDC30, LSAMP, ITPR2, SEMA5A, PDSS2, MET, ST7, KLF13, NFATC2, ANK2, CACNB4, OSBPL3, TRIM71, SH3TC1, PLEKHA2, GCNT2, LHCGR, AK4, KIF1A, GLI2, GRIK4, ZSCAN5A, CCDC77, GADL1, OVOL2, CREB3L2, RASSF2, AKAP6, TCERG1L, BPI, AIF1L, OPCML, ABCC3, POLD3, SEMA5B, KYNU, ST8SIA1, TBC1D8, VRK2, ULK4, RIMBP2, SCARB1, STON1-GTF2A1L, ZNF407, SLC5A1, PDE7B, SUSD5, MEIG1, MLLT3, CNTN1, ANAPC4, OSBPL1A, ADGRF4, PLB1, NUP98, BARX2, PIK3R5, JPH3, DKK2, MYOM2, ICA1, NDRG3, SCGB2B2, ERG, BAIAP2, FBN2, DNAH9, KLF12, CHURC1-FNTB, TJP1, SNX29, TBC1D22A, TOGARAM2, CLIP2, MDGA1, SLC9A4, RALYL, DOCK8, CADPS, PDE4D, MAGI1, RIPOR3, SGCZ, PAX5, RYR3, FTCDNL1, ATP6V0A4, MKLN1, MCPH1, NTRK2, BAZ2B, TRAPPC12, IL5RA, ASIC2, CSMD1, ACO1, CACNG2, TAF4B, FOXK2, PRMT8, PLA2G4E, SH3GL3, CCDC85C, SLC12A8, ATP8B1, PTPRT, POLR2M, NKAIN3, GRM8, ZNF138, JAG1, PLCG2, DRC8, CREB5, PIGG, PRPF3, RFX6, AKAP13, SAMD4A, BASP1, SLC44A2, NTN4, GNPAT, PRIM2, FMN1, SPSB1, FAM184A, CDH1, SLC7A5, PATJ, ADAM12, ATP12A, CALCB, KCNB2, PRR5-ARHGAP8, PPFIBP1, SCG5, EPSTI1, NAV2, WWP2, SNX25, PARD3B, CCDC60, LDLRAD3, FCGR3A, EHD2, CA12, NHSL1, PLCE1, FAM76A, LRRC4C, BMPR2, KAZN, UHRF2, HMCN1, VWF, MAML2, ABTB3, LUC7L, KCNH5, MTAP, ARHGAP26, PTPRD, RGS7, FLNB, SPATA6L, CHRM2, TNS3, RIT2, TCF12, ARHGAP42, RORA, TNN, STK32B, ZDHHC14, OSBPL2, PLEKHD1, FBLN2, ESR2, ROBO2, DCHS2, CERK, TTC9, EPB41L3, DLGAP1, PALM2AKAP2, COL3A1, SSBP2, VWA3B, FARS2, GPC6, MYBPC1, EYA2, FGF12, PLAAT3, ABAT, COL4A4, EGLN3, UBAP2, ITPR1, PDE1C, SASH1, SEL1L3, NOS1AP, XPNPEP3, PRKAG2, KCNQ5, SATB2, ADCY10, MCF2L, LPP, CNGB1, EPHA4, ZBTB7C, NXPH1, TMEM156, PREX2, EXOC2, RAB11FIP5, RBX1, ZNF804B, ST6GAL1, TRERF1, TMEM132C, SRPK2, CDRT4, DRC11, ATP9A, CLIC5, STEAP1B, TMEM178B, ELL2, QSOX2, LRRC7, ADGRB3, LVRN, PRKCA, KIF6, SV2B, PITPNC1, BMPR1B, NCLN, TMTC4, SLC30A8, TCF20, DOK6, ZFYVE28, RAB27B, SH3RF3, RAB17, BRINP1, BICC1, SV2C, SLC26A3, SMC5, PEBP4, RNF220, PPM1L, CCDC88A, TRDN, MRPL37, KIAA0825, MTARC1, LRP2, BARD1, DYNC1I1, RHBDL3, TCF7L2, EPHB1, ADTRP, STK32C, PTPN14, ZFP64, TRIM67, TBC1D16, RBMS3, ARHGEF3, SAMD5, DGKI, ADAMTS17, NEB, SEZ6L, MBTPS1, CPPED1, ELMO1, AK5, KSR2, GRIK2, KHDRBS2, PAPPA, RAD51B, SLC24A3, SLC7A2, FLT1, CERS6, CLIP4, TSPEAR, SLIT1, MAML3, SFMBT2, ELP1, SUCLG2, GPR78, SORL1, AGBL4, WSCD1, C8orf34, SYT17, IGSF11, TTC39C, KAT6B, FARP1, ADCY5, PSD3, ANK3, FAT3, GRIK3, PRKAR1B, CSMD2, KIT, RBFOX1, MEGF10, ATP2C2, JAKMIP3, RSPH14, RAPGEF5, GPR158, ADAMTS12, TMEM229B, ROBO1, DENND5A, AIPL1, EHD3, ARHGAP32, DPP6, SLC35D2, SLC22A23, NIBAN1, ZNF98, AUTS2, CEMIP2, PRKD1, ABR, SELP, GABRB2, NEDD9, TACC1, HS1BP3, NFIB, ESRRG, MYO9B, GRIN2A, SETBP1, TRIOBP, COL21A1, LRRK2, FBXL7, CLDN11, TRIO, CEP85L, MYO5B, CPOX, ADGRE3, TSPAN11, CELSR1, FHOD3, VPS13B, ETV6, DIP2C, KIF13B, PBX1, PCSK6, BCR, ZNF385B, COL6A3, STT3B, IMMP2L, DNAI3, NAV1, FMN2, ARHGEF4, COL5A1, DLG2, LGMN, LYN, UNC79, GMDS, PEAK1, DGKB, ZFPM2, ANKRD30BL, ADCY2, CXCL12, WDFY4, SRL, NCAM2, PCLO, RASGRF2, LPAR3, PNPLA8, TBXAS1, AGMO, EVC2, MTHFD2L, CDYL, NAV3, NCOR2, KCNQ1, PLCL1, AP3B1, ADARB2, PPP2CB, SERPINE2, MSR1, GALNTL6, GABRA2, SLC35F1, MYO3B, ZMAT4, SVIL, MTMR12, ZBTB20, CACNA1A, KDM2B, GNAQ, ATP11A, DAPK1, EML1, DENND2A, ATRNL1, BCL9, NFIC, LMOD3, LMCD1, CACNA2D1, GLIS3, SORBS2, CPS1, SLC43A2, TMEM266, DLGAP2, PDGFRL, ADAMTSL1, LSS, EVC, DCAF10, SCUBE1, NPAS3, KIF13A, BCAS3, SLC8A1, TTC23L, ACSL5, PRKCZ, MAPT, SNRPN, NALCN, MROH9, MYLK, PACRG, LUZP2, HTR2A, ZFYVE26, HMGB1, MBOAT1, CIT, B3GALT5, PHLDB2, SGSM1, KIF26B, RUNX1, ENTREP2, JCAD, IGSF21, BNC2, ZNF423, KLHL1, DOCK5, CHD5, TAFA5, HDAC4, HRH1, ARHGEF10, LRRN2, ADAMTS18, MTUS2, EMP2, CDC73, FGD4, TPK1, NOX4, SDK1, PLEKHG1, GANC, BACE2, KDM1B, PDZD2, ATG3, ANKLE2, COL25A1, SPAG16, ITGA9, UNC5A, STK24, CMIP, CD163L1, VWC2, ZNF280D, BICD1, PRR5L, PRMT3, ZHX2, HSD17B12, LRRFIP1, SPOCK3, GRB10, IQSEC1, RMI2, CPXM2, SLC25A21, NRP2, WDR64, PGCKA1, RAB31, MICAL2, FRMD4B, FIP1L1, GPC5, MYH15, INSR, RELN

Column: 41397_2020_194_MOESM2_ESM.xlsx-MAGMA_GENE_MAP_ALL-SYMBOL
Caption: Six genes surpass a gene-based adjusted threshold for significance (Bonferroni adjusted p value < **1**)  Supplementary Table 1
Genes (1396): HOXC6, PRR5L, TJP1, SLC35D2, CFAP46, GTF2E2, INO80C, IGF2R, FHDC1, HBE1, RYR2, KCNB2, LRBA, CREB5, HDAC9, NEDD9, NOL4, NYAP2, VPS13D, TRDN, POU2AF1, RBBP8NL, AKAP13, HOMER1, CNTN5, GAP43, CDH18, DOCK1, AK2, SVOPL, CCDC30, ENPP2, RBFOX3, AMZ1, OTOF, MRPL37, SASH1, RFC3, TSPAN5, NAV3, SIPA1L1, RGS6, SEL1L3, SETBP1, ITGA8, HOMER2, WSCD1, GALNT9, PLB1, LINGO2, ABTB3, MYO9B, RPTOR, BMPR2, STX8, ABCC6, KCNAB1, GLI2, CCDC127, FCGR3A, BAZ2B, THSD7B, PRICKLE2, KCNAB2, ERGIC1, NSMAF, GRB10, TSPAN11, OSBPL1A, PPFIA2, TNR, CAMK1D, BRINP1, TAF1B, CHST11, NTNG1, LRMDA, TBC1D4, CECR2, MKLN1, NRXN3, CLIP3, CACNA2D1, OXR1, NINJ2, SLC30A8, CERS6, ZNF670, DIO2, SH3PXD2A, LRP2, APBA2, EVC, DRC8, EHD2, PADI3, ATP12A, SYN3, BHLHE40, KIT, SEMA3A, ZNF280D, MEGF10, MACF1, RASSF2, LARGE1, ITGB3BP, LRFN2, FAM81A, TLN2, CCDC170, KIF1A, NEK11, HBG2, ADAMTSL1, DPF3, EYS, DLEU7, KIF26B, EIF2B5, PRKAG2, MMP26, LTBP1, EBF2, LUC7L, RAP1GAP, ANKFN1, SH3RF3, CADPS, ZNF813, CELF4, PLEKHA6, COX7B2, LRCH1, SORL1, CHN2, CDH12, EPB41L4B, CNTN1, FNDC3B, NGF, CFAP77, TENM2, LOXL2, SATB2, IL6ST, PARVB, CNIH3, RFTN2, CTIF, LAMB4, DMGDH, CCDC85A, SYT17, PITPNC1, NPAS3, NCLN, ELP4, PBX1, COL5A1, TBC1D1, PTPRT, ZNF385D, RCAN2, VAV3, SLC44A2, DOCK8, SCFD2, PACRG, IRAG1, RBX1, ARHGAP15, SLC4A10, MGAT5, CPPED1, SEC14L5, CRACR2A, SLC35F3, ATP2B2, ARHGAP26, ST7, FRY, PDE11A, ZDHHC2, SGCZ, PTPN14, SLIT1, NELL1, PRR5-ARHGAP8, CNKSR3, CPQ, MARCHF1, SYT3, FLI1, PLA2R1, FAM168A, RMI2, SDK2, MBP, KLHL32, GTF2A1L, TMEM132B, MET, COLEC12, MYRIP, ABCC1, CPS1, TMTC4, GOLGA8A, MYOM3, KLF12, RORB, WDR64, SEMA3C, UMAD1, SLC1A3, CCDC6, ZNF114, MAP3K5, TTC13, BAALC, MYOM1, GFRA1, CA12, FAT1, PKNOX2, WDCP, ABAT, CUBN, PNPLA6, SEMA5A, FBN1, GLIS1, ZBTB16, ADGRF3, ETS1, TBXAS1, RCSD1, RUNX1, INPP5D, RAMP1, MTG2, SHISA6, FHOD3, CCDC3, PID1, TOGARAM2, MAD1L1, MED12L, SLC24A3, CLNK, ADAP1, HEXB, DRC9, GLIS3, FGD4, GRIK4, HTR2A, HIF3A, THSD7A, CXCL12, XPNPEP3, FER, MMP24, MBOAT1, CHRM2, CPXM2, SORBS1, VRK2, TPD52, NEB, FPR2, FOXP2, TAFA4, DTHD1, PLCH1, CAPZB, TRERF1, AK5, PLEKHD1, CLEC16A, CD44, AHRR, CSMD3, ATP1B3, KCNIP1, KMT2C, CLYBL, IMMP2L, SGK1, KLHL1, TCF4, RFTN1, ADAMTS16, SPOCK1, DNAH17, PRKCH, PRDM10, PDSS1, ZNF138, ETV6, RAB7A, NUP98, COL4A2, EFCAB11, SCAPER, COL21A1, FRMD4A, IMPG1, CRIM1, ZBTB20, MTHFD2L, PRKN, CHRNA7, ADAMTS14, HOXB4, FOXN3, MYO16, RBPJ, NXPH1, SDK1, ALDH1A2, NAALADL2, PTH2R, PIEZO2, HPSE2, ANK2, KCNMA1, PHLDB2, BEND7, SCD5, AGTPBP1, FMN1, AIPL1, BTBD3, RUFY3, ATP10B, ERC2, CRTAC1, ROS1, OPCML, MGAM, TSHZ2, GPR39, HMCN1, SMYD3, KAT6B, SLC25A26, NEURL1, ATRNL1, HDGF, CLVS1, LRRC7, ANXA11, SHB, KIAA0825, KCNMB2, PDE3A, TBC1D5, LITAF, GRIN2A, DIP2C, LNP1, PDZRN3, MEIS2, MBD3L1, GALNTL6, RNF220, CDH13, LRRTM3, CACNA2D3, BNC2, TMEM132C, NSMCE2, MYO5B, RIT2, ARHGEF7, SCARB1, DGKI, CNTNAP2, PLAGL1, TFDP2, SHANK2, GK5, FUT9, CLDN11, FMN2, KIRREL3, DNM3, DTWD2, CACNA1E, CARD8, ARHGEF38, CELSR1, PDE4D, SPAG16, MACROD1, ARHGAP44, TRAPPC12, UNC79, SGCG, RYR3, NRP2, PIEZO1, RETREG1, RASGRF2, CCDC88C, NCOR2, EXD3, IQSEC1, SMOC1, KCNK13, GPC6, CADM2, RNF144B, CYP2C19, ZNF112, RGS7, CMIP, SOX5, B4GALNT3, LRFN5, CACNG3, MYH15, CEP85L, TRMT9B, ZNF488, PDSS2, CACNG2, UNC5C, CEP290, LRRFIP1, PCDH15, ZNF385B, UCHL3, RCAN1, SLC6A11, NALF1, CPOX, NFATC2, SGCD, DRAM1, RBM20, SORBS2, KIF13B, JAKMIP3, KIF6, NFIB, NSG2, ITGBL1, ITPKB, SLC26A11, KCNT1, EFNA5, ITK, ZNF536, SGMS1, RNF213, LPP, NOL12, CACNA1A, ADCY10, DYNC1I1, ATP11A, MTMR12, COTL1, CAMKMT, NR2F2, WDR86, FAM76A, ATOSA, CEMIP2, ABR, PLXNC1, CTBP2, NIBAN1, SGSM1, FSTL5, MCF2L, ADAMTS18, PPP1R9A, RALYL, GRAMD2B, GALNT14, TMPRSS15, TMEM229B, TPK1, USP10, RARB, SNTB2, ADAMTS12, PEBP4, PIGG, EPSTI1, PPFIBP1, SETD7, CHURC1-FNTB, LDLRAD4, PRKD1, NFASC, EPB41L3, DKK2, PCSK5, SSBP2, CSNK1G3, HSD17B4, PAM16, EPHB1, GRAMD1B, TRIO, LRRC4C, LYN, PARD3, RAPGEF5, TCF7L2, FTCDNL1, STAB2, ADGRE3, ADAMTS17, RAB31, PGCKA1, FIP1L1, RIGI, TUSC3, CDRT4, CUX1, RHOT1, BCL11A, POTEI, STK32C, LGMN, TRIOBP, GRHL2, CNTN3, PRPF3, GALNT10, MEGF11, KRT86, PDE1C, ANO3, ADGRL3, JAG1, MRPL1, TENM3, FAM20C, C20orf96, EHD3, COL23A1, TEX15, RAB17, CAB39L, PRMT8, ALK, RUVBL1, THSD4, LUZP2, PDGFD, NALCN, KCNQ5, RYR1, HOXB3, ZNF407, ACOXL, ATP8A2, DLGAP2, TRHDE, PYGL, SNX25, ELSPBP1, SAMD12, LRRK2, CDK6, ABCC4, GLDC, NRXN1, ADRM1, NTRK2, FARP1, TSHZ3, LIPA, PCCA, JPH3, BAIAP2, PTPRO, LPAR3, PPM1H, SKAP1, BICD1, ERICH6B, PPM1L, AVEN, BCL2, CALN1, PRKG1, ZP3, FAT3, PRMT3, SMARCA2, COL25A1, SH3TC1, DAB1, FLT1, ERBB4, GABRB2, SPOCK3, GRIK2, SLIT2, APBB1IP, CSMD1, SUSD5, RIMBP2, ULK4, RASGRP3, SMC5, GRM8, ADAM12, ANKS1B, FOXP1, PTPRG, CMTM8, SGK3, VAV2, GMDS, GABBR2, PCDH9, TENM4, STT3B, TTC39C, CIT, ERICH1, COL6A3, HRH1, RPH3A, BCAS3, AGMO, MTUS2, SPNS2, JCAD, TIMP2, NPRL3, WDR7, AGBL4, DLGAP1, SLC39A11, INSR, AP3B1, MYO1E, TNN, PRKCB, TBC1D22A, BEGAIN, KCNH1, LMTK1, ATXN7L1, CCNG2, NOS1AP, ABLIM2, ANO4, ST6GAL1, SLC25A21, MRPS22, FTO, ACSM3, TTC39B, SLC7A8, RNF212B, IGSF11, ARHGEF28, RAP1A, CDH11, KDM5A, SNX29, SLC9A9, COX19, RBMS2, SEPTIN9, HMGB1, IL1RAP, ANKLE2, C10orf90, TMTC2, GRM5, SH3BP4, FARS2, ACYP2, OLFM3, PARD3B, NFIA, IQGAP1, PRR5, MYH13, HNF4A, MAPK4, ADAM18, KCNQ3, ZBTB7C, TRPC4, VWA3B, ZFYVE28, VAT1L, MEIG1, CLIP2, PDE7B, KCNIP4, CREB3L2, SLC26A2, TMEM150C, ZMYND11, BMPR1B, KHDRBS2, LMCD1, ELP1, VTI1A, RHBDL3, CTNNA3, PCLO, OVOL2, OSBPL10, B3GALT5, NTRK3, SAMSN1, C16orf95, ANAPC4, PLEKHG1, FGF12, BANK1, AGAP1, CTNNA2, MYO1C, ZMIZ1, TRPM3, SCUBE1, FGF14, PAX7, SSBP3, PTPRM, TTLL11, ARHGAP42, EYA2, CACNA1C, AOAH, NLRP2, GPR75-ASB3, SSUH2, LRP1B, LSS, CGNL1, ST8SIA1, ZNF544, TAF4B, DENND4C, EGR2, MYL1, LRRTM4, ZHX2, ATF7IP2, TAFA5, MCPH1, RAP1GAP2, COL14A1, ATP8B1, ATP2C2, CCDC77, RAPGEF4, DCAF10, EVC2, LDB2, SRL, PITX2, CAMK2A, CACNA1D, LAMA5, WWC1, MTPAP, CD96, CNTN4, NOX4, LYST, LRRK1, DNAI3, SLC1A1, ENKD1, NR3C2, DENND2A, EPB41L1, ATG3, FNTB, CD226, SLC44A5, ASTN1, KIDINS220, MYO1D, FBN2, RABGAP1L, PLXNA4, PDGFRL, DGKB, SH3GL3, RIMS1, CARD11, TSNARE1, TRAP1, DISP1, STK32B, CPEB1, ADGB, NBEA, ABCC3, CDYL2, ADCY2, FOXK2, KIAA1549L, USH2A, TRMT10A, LHX2, CCDC102B, ZMAT4, ARAP2, SAMD4A, DACH1, ZNF608, SLIT3, CCDC88A, TMEM117, DLG2, PITPNM3, PRDM16, PIAS1, GPR158, NLGN1, SLC7A5, ZFP64, RXFP1, SPRN, PATJ, SULF2, CYP19A1, SPSB1, ARHGEF4, TMEM132E, GALNT2, PAX5, OSBPL2, SCG5, DNAH12, CDKL3, TEK, EMP2, SCGB2B2, ROBO1, RAI14, PPARGC1A, SNTG1, RAB11FIP5, SEMA6D, JAKMIP1, MTARC1, COL4A4, PLA2G4C, ZNF804B, DPP10, STON1-GTF2A1L, VWF, SRPK2, WWP2, HDAC4, ACO1, NRG1, COMMD6, PAMR1, MICAL2, ADCY5, MARK4, FHIT, NETO1, GNPAT, ZDHHC14, TRAPPC9, HK1, SAMD5, SYT1, MSR1, KCND2, CDH4, DSCAM, DOK6, AKAP7, MYO10, PFKFB3, NTN1, SUSD1, HS3ST5, NDUFA10, PDCD6, TACC1, CHRM3, DNAH11, GAD2, BPI, NTN4, GNA14, RNLS, VEPH1, DRC11, CACNB4, JUP, DGKG, TMEM178B, PRKCE, TANGO6, IDUA, CDH20, DPP6, NDC1, ZCCHC14, DNAH9, GALNT18, ROBO2, EPHA5, TTC23L, CHD5, HECW1, PDZD2, MCTP2, GALNT11, INPP4B, PALLD, PLAAT3, MBTPS1, WWOX, PIP5K1B, ICA1, ANK3, UST, MTHFD1L, PALM2AKAP2, BASP1, TSPEAR, GANC, MDGA1, MYBPC1, CDC73, ADCY8, CSGALNACT1, ITGA9, ARHGAP8, HSD17B12, VWC2, ANKRD30BL, FRAS1, SEMA5B, SYK, MYLK, STEAP1B, AKAP19, CLIC5, RRM2, SYNPR, MAML2, GRWD1, BARD1, MUC4, HS3ST4, TGFBR3, REDIC1, PREX2, MTSS1, CPED1, IRF2, LINGO1, SLC35F4, TCERG1L, SLC26A3, MASP1, RGL1, TTC9, MROH9, FAM135B, DNAH5, ALPK2, SRGAP3, PLCL1, AK4, CDKAL1, SV2B, EGFLAM, SLC47A1, ST3GAL6, GABRG3, CATSPERB, BCL9, RFX6, SLC5A1, CACNB2, CCSER1, ADAM19, CDH6, ADARB2, KLF13, ERG, ACOT12, EXD1, ARHGAP32, CHODL, MYO18B, DRC1, COL3A1, KDM1B, CACHD1, TBC1D16, THADA, QSOX2, PIK3R5, KLHL29, WDPCP, ESRRG, IQGAP2, TCF12, PRKAR1B, AUTS2, ATP9A, NEGR1, CNGB1, SULF1, NCKAP5, THRB, SAXO1, DAPK1, NTM, GLT1D1, DCHS2, CTNNA1, ESR2, IQCJ-SCHIP1, GPR137B, HS1BP3, CDYL, ARHGEF3, MBOAT2, SLC8A1, GRID2, AFAP1, FSTL4, TMEM181, SUMF1, RPS6KA2, SYT9, PAK2, SV2C, AGBL1, MSI2, SLCO3A1, SLC16A9, MAPT, KCNH7, DYNC2H1, SPAG1, SEZ6L, NKAIN3, MRAP, SVIL, NDRG3, NAV2, UNC5A, OSGIN1, SLC7A2, SEMA3E, TMOD1, CCDC85C, ADGRL2, ZNF98, PPP4R4, SLC28A1, ADTRP, PAPPA, C12orf42, FAM171A1, AIG1, HIVEP3, BCR, HGS, FBLN2, GADL1, NOC3L, PAK5, MAGI2, COL28A1, PLCE1, TAFA2, TIAM2, CROCC, OR2AG1, PCSK2, SUCLG2, MLPH, C8orf34, STK24, SYT15, HECW2, NT5DC1, SORCS3, WDFY4, RAB27B, DYNC2I1, SSPN, TENT5A, ZFPM2, SHISA9, XXYLT1, BCL2L14, LVRN, SLC25A48, KLHL2, CLIP4, NCAM2, RCL1, SPRR2B, SLC4A4, RFLNA, LHCGR, RPGRIP1L, CRADD, COLGALT2, GON4L, BACE2, MPPED1, SGIP1, EML1, CFAP61, DSCAML1, EPHA4, PLCG2, TMEM135, ATP6V0A4, GALNT17, CLUL1, MYOM2, SIL1, CHDH, EPS8, ADGRB3, TAFA1, LRP12, BMPER, SELP, KCNJ6, KDM2B, MLLT3, PRKCZ, INPP5A, UTRN, UBAP2, AKAP6, ARID4B, PRUNE2, POLD3, TCF7L1, TIAM1, NRG3, BRSK2, GRIA2, ELMO1, DYM, ADGRF4, GFRA2, ADAMTS3, MECOM, CDH23, POU6F2, IGSF21, PCNX2, CRYL1, JARID2, ITPR2, GCNT2, SORCS1, TG, CDIN1, LYPD6B, NAV1, USP37, CALD1, ENTREP2, CDH1, SDCCAG8, SFMBT2, KSR2, HHAT, R3HCC1L, CDH8, CTNND2, SRGAP1, XKR6, AEBP2, POLR2M, DCC, ZFHX3, TACR1, PXDN, ZNF516, RBFOX1, FAM184A, BICC1, SLC44A3, TTLL5, ARK2C, PPP2R2C, PLEKHA4, SPATA13, MACROD2, SORCS2, RASGRF1, SPATA6L, SERPINE2, RAB40B, GRID1, TMEM132D, RAD51B, KIRREL1, DENND5A, PLEKHA2, RIN3, PRKCA, BMPR1A, TMEM156, ZSCAN5A, CPNE4, PELI2, ACSL5, PSKH1, EYA4, ADGRG5, GAS7, TNIK, ASTN2, MSRA, LMOD3, EEPD1, KYNU, PTPRN2, PLCB1, SLC22A23, CERK, SLC12A8, PFKP, SLC19A1, ASIC2, TCF20, E2F3, TTC7A, PPP2CB, LHFPL3, MAGI1, SHROOM3, USP24, GRIK3, CAST, RORA, CEP128, RBMS3, MYO3B, KNCN, UNC13C, MATN2, AIF1L, CD163L1, PSD3, GPC5, RPH3AL, NCALD, PIK3R6, ABTB2, EGLN3, ZFYVE26, SIK2, KCND3, RALGAPA1, TMEM266, TBC1D8, ZDHHC11, ARHGAP22, EFHD1, PEAK1, XYLT1, KIF13A, NPSR1, HERC3, DISC1, GABRG2, HRH3, MYOCD, MGLL, ROR1, NXN, ACADSB, WDR49, CPVL, SLC22A10, GNAQ, AFF3, VIT, SLC26A7, APBB2, CRHR1, CAMTA1, CTCF, ZNF423, PTPRD, IL5RA, COL24A1, SLC27A6, ADAMTS6, NFIC, MCC, EXOC2, KCNH5, DEK, GNAZ, KIAA1217, DOCK6, BCAS4, BARX2, STON1, OSBPL3, RIPOR3, ARHGEF10, OSBP2, EBNA1BP2, NEBL, SNRPN, ATXN1, MTAP, GABRA2, SERINC5, TEX36, DYSF, SIK3, RIMS2, LMO7, PNLIPRP3, CALCB, CCDC60, ROR2, LRRN2, CSMD2, RSPH14, CLSTN2, PRIM2, VGLL2, ARNT2, TNRC18, UHRF2, SLC14A2, TNS3, CNTN6, FBXL7, PARVA, DOCK5, TULP3, FRMD4B, ELL2, AMPH, RAP1GDS1, LDLRAD3, KAZN, GPR78, FLNB, SLC35F1, TRIM67, MAML3, SLC43A2, TPRG1, PLA2G4E, TRIM71, ANO2, PCSK6, PNPLA8, KCNQ1, NKAIN2, RELN, TOX2, PLEKHA8, ITPR1, MAP6, LSAMP, NHSL1, ZSWIM9, ARID1B, ADAMTS2, PLD5, ITPK1, VPS13B, FSHR, QTMAN, SLC9A4, PDE10A

Column: 41397_2020_194_MOESM2_ESM.xlsx-MAGMA_GENE_SBP_AA-GENE
Caption: Six genes surpass a gene-based adjusted threshold for significance (Bonferroni adjusted p value < **1**)  Supplementary Table 1
Genes (958): PLEKHA6, FTO, BCO1, PDE3A, KSR2, MUC4, REEP1, CNBD1, CA5A, RYR3, PRKAG2, RPH3AL, ARHGEF28, NAV2, PKNOX2, KAZN, ZNF333, DPY19L4, CHURC1-FNTB, PLCH2, COTL1, SHISA9, TUSC3, PLCB1, XKR4, CATSPERT, MET, ARHGAP15, VRK1, DTNB, RTN4RL1, IQGAP2, TSPAN18, TOX, PTPRT, RMND5A, MYRFL, ARK2C, TPK1, GDI2, CTNND2, ERC2, CROCC, CHMP3, SEMA3A, SCUBE1, PLEKHD1, ATXN7L1, RBFOX3, CDK15, GALNT8, EPHA3, FPR3, SNRPN, PCSK9, C10orf90, KLHL29, GAS7, CACNA2D1, RGS12, TG, PCDH7, DAB1, GALNT17, FAM234A, MTG2, CSGALNACT1, PTPDC1, EXOC6, ACOXL, CIRSR, CACNG2, NEDD4L, RGS7, SRGAP3, ZNF582, CMIP, TCF4, SIPA1L2, ACOT12, CSMD1, MCF2L, ACD, KSR1, RELN, PTPRD, MYOM2, ST3GAL1, NECAB2, PRKCB, PPM1L, VPS13B, HECW2, PRICKLE2, EMILIN2, ARHGAP8, KCNH5, CDKAL1, ARL15, INPP4B, PPP4R4, BRINP3, RAD51B, EPSTI1, SHISA6, LRRTM4, TAFA5, FUT8, GRM7, HS3ST2, LRMDA, MTAP, PHLDB2, ZNF236, SLC9A3, SORBS1, SERINC5, ADCY2, TTC5, CATSPERB, F13A1, RETREG1, TXNRD2, TMEM156, ABCC6, GRAMD1B, CPXM2, ZNF521, LYRM2, PLCG2, CTBP2, NCALD, ARHGEF3, PLCL1, HDDC2, ELMO1, MELTF, FOXP2, UNC5C, OSTM1, PDZD2, TNR, TEK, NUTF2, MRPL10, ST6GALNAC5, CAP2, TLE2, KIAA1217, PIP5K1B, ECT2L, GRID1, SLC17A9, PARD3B, MUC16, THSD7A, TRPM3, CAB39L, UMAD1, ANKRD26, MYO3B, CREB5, SLC35F1, LRRFIP1, GRIK4, MEGF11, MAML3, GCFC2, IQSEC1, RBMS3, CDCA7L, EYS, KDM2B, ADGRG5, STK32A, NOS1, HPCAL1, RSU1, VWC2, GPM6A, PDE1C, VEPH1, SPATA13, UVRAG, COMMD10, GAREM1, APBA1, TENM2, TGFBR2, RUNX1, LDLRAD3, IGFBP7, ITPR2, RGMA, GRB10, TTBK1, TENM4, MICAL3, DNAH17, FLT3, NETO1, FRMD6, KCNAB1, RUNX2, STK10, PRKG1, TMEM45B, TCERG1L, RANBP3L, CLYBL, RNF220, PTPRS, MYO16, KDM4B, DPF3, STX8, MALRD1, SPNS3, OPCML, SFMBT2, CELF4, TPD52, CASZ1, E2F3, FOXN3, CAMK2D, SEMA6D, ROBO2, GFOD1, NKAIN2, ETV6, PCSK6, COL4A3, PRMT8, DMGDH, SLC35F4, C3, CADPS2, KCNK13, CEPT1, PCSK5, ZIM3, CAMK1D, RCSD1, SLC14A2, EMP2, SNX29, RNF103, GABRG3, COL14A1, RASA3, SYT17, SERINC2, PLXDC2, AUTS2, SCFD2, RASGRF1, DNAH2, TUBB3, CCSER1, ANKUB1, ZFPM2, GPRIN3, SUSD1, BCL2, RILPL2, LUC7L, TSPAN9, ZNF423, PAK5, IGF1R, GTF2IRD1, WDR64, TBC1D5, UMODL1, BCL9, CNTN4, VAV3, SCN5A, OSBPL10, MMP2, NWD1, KIF13A, MAGI2, ANGPT1, TNS3, TNIK, LSAMP, DLGAP1, CUBN, LONRF2, CDH4, TIAM1, PLCXD3, LRP1B, PBX1, LMOD3, PLD5, ZNF114, PATJ, LPAR3, PFKFB3, EEF2K, ERBB4, CLNK, FAM107B, PDE10A, SMYD3, KIAA0232, NWD2, EVC, SLC24A4, KIAA1549, MOB3B, EGLN3, LHFPL6, ADAM12, ANKS1B, PPFIBP1, STK39, NLRP2, CMSS1, PCCA, RBM20, SMOC1, CEP128, CHRM2, SYNE1, IRAG1, KCNJ6, SYN3, CD96, FREM1, NELL1, PITX2, SMCHD1, ANKS3, DSCAM, ALK, LRRFIP2, ASIC2, LAMB4, NPRL3, DGLUCY, SLC8A1, GNA14, KANK4, ACSL6, NFIB, SLC41A1, SUMF1, SDCCAG8, ANO2, CNTN1, PDE6A, COL23A1, C8orf34, PTPRK, NEBL, VTI1A, ADGRV1, ZFP64, THSD7B, ENTREP2, TBC1D22A, DCC, TPD52L1, KIF6, CEP112, EPHA6, SPOCK1, UNC13C, TAFA4, FARP1, CNTNAP2, TMEM132B, CAMKMT, EGFR, TMEM64, APOLD1, DISP1, INSR, PACRG, ZSWIM9, PLXNC1, ANKRD44, FAM81A, PDE11A, MSRA, UST, NBPF1, CACNG7, HS3ST4, AGR3, FBXL17, SLC1A3, AMPH, HSF2BP, GLDC, CHODL, EDAR, ZDHHC11, ANGPT4, MAPK10, DPP6, PSKH1, GRIN2B, DLG2, PRKD1, NTRK2, RASGRP3, GNGT1, CHD2, CTCF, LARGE1, KCNQ1, EPB41L3, CCDC91, GC, EPHB1, CRHR1, MYO18B, PRICKLE1, SV2C, RND3, RNF103-CHMP3, SLIT3, EML1, STK32B, NFIA, MCC, KDM4C, ADAMTS12, FGF12, CYTH3, CRYL1, GALC, FPR1, COL22A1, KIF26B, SLC39A11, DACT2, ABCC8, DLGAP2, PALLD, ATF7IP2, PRR5-ARHGAP8, NR3C2, SDK1, KCNQ3, GPC6, ADARB2, ADGB, RAP1GAP2, CTIF, SHANK2, ESRRG, NTM, DENND2B, NRXN3, ZNF28, CRMP1, TSHZ2, GAD2, ITGB2, SLC44A3, DTNA, MMP26, TTC23, ANK3, SLC38A8, SLCO3A1, MAST2, SLC1A2, CDYL, VAV1, ZBTB7C, SLC45A2, PAPPA2, RORA, SEC23A, ST6GALNAC3, AKAP6, RGPD2, LINGO2, NFATC2, PGCKA1, HDAC9, MGAM, TAFA1, TAFA2, ULK4, SKP2, PRDM16, SORCS1, OXR1, FMN1, PLXNA2, CNTN5, DKK2, DOCK1, FGD5, ATP8B1, GREB1, DYNC1I1, WDR59, JAKMIP3, CHRDL2, ANK2, MED23, CNTN3, ITPR1, LAPTM5, PSMG2, ENOSF1, LRRK2, CNKSR3, SLIT1, ABR, EXOC2, NCOR2, FNBP1, TSPAN8, B4GALNT3, MAST4, COLEC12, CARD8, DNAH11, PSD3, SLC35F2, SORCS2, ERG, FMN2, RXRA, FAM174B, PRKCH, UTRN, NTN4, ACSS3, ITK, DOCK2, NLRC5, DNER, WDR49, WDR72, CACNA2D3, OSBPL3, QRICH2, PPP2R2C, TMEM135, CCDC170, SOX6, RNF213, PRDM10, PTH2R, ANKRD6, RGL1, VWC2L, BANK1, WDFY4, OTOF, MSR1, SV2B, BMPER, BICD1, SPAG16, BNC2, TCF7L1, SVOPL, EYA2, LAMA1, THRB, RRAGC, TMEM108, SIDT1, STAB2, FHIT, EDIL3, NEK10, FAM149A, SF3B1, WWP2, NR1H4, CACNA2D4, EIF2B5, MGRN1, CACNA1A, EML6, GALNT18, ERGIC1, NEDD9, SLCO2B1, ARHGEF10, JAZF1, CHL1, CATSPERE, ABCG1, NOX4, DISP3, TMOD2, DTWD2, MYT1L, COL13A1, FGFR2, DOCK5, GABRB3, PRDM15, A1CF, SAMD4A, MACROD2, PMF1-BGLAP, SH3GL2, TTC7B, ELK3, ATP10A, NALF1, RYR2, PDLIM5, MYO1E, RBFOX1, SEC14L5, LINGO1, SAMD12, CYLD, TEX36, KLF12, BCL2L14, GCNT2, CFHR2, ADGRL2, CCBE1, WWOX, SGK1, PITPNC1, RIGI, DNAJC6, SGCZ, CDH12, UPK3B, RANBP10, AKAP12, PLAUR, COL25A1, HBE1, MYO5A, DISC1, DPP10, DMXL1, ZMIZ1, GPR39, AIG1, MYO10, NCEH1, SLC17A8, VAV2, CACNB2, PTPN14, PDE4D, NCAM2, DNAAF1, MAGI1, GLIS3, MBP, DGKG, SAMD5, RCN1, ZNF500, ADGRF4, RASGEF1C, CAMTA1, TMEM179, PIPOX, PSMG4, PEBP4, AEBP2, PLXNA4, FAT3, KIRREL3, CACHD1, MED12L, FNTB, ALPK2, PRKCA, PRKCZ, PDGFD, EXOC6B, AIFM2, LEPR, EVL, DENND1A, FSIP1, SDK2, COL5A1, TBCA, ABCC1, ST8SIA1, HOMER1, ADCY9, MYO1D, HRH3, CDYL2, MYO5B, FER, HBG2, PTPRN2, SLC22A23, SLC2A14, PLA2G4C, KCNQ5, GRHL2, PRKCE, CPPED1, SASH1, P3H2, GABRA4, CPNE4, TRAPPC9, SSUH2, CPLX2, ARID3A, CDH23, ABLIM1, GLI2, DOCK9, PRPSAP1, PCLO, PAPPA, SGCD, ZNF251, PNLIPRP3, NRG1, SLC7A8, ESR1, TMEM150C, ZBTB16, ABCC4, NYAP2, TNNI3K, RBPJ, ZNF98, FBXW7, CLSTN2, LYPD6B, PWWP3A, ANKFN1, FNDC3B, DCLK2, TMC1, SPOCK3, DNM3, SLC27A5, NRG3, TP63, COL4A2, OSBPL6, LRRC4C, TBC1D4, GLRA1, KCNAB2, FHOD3, ZCCHC14, FRMD3, FPGT-TNNI3K, PPM1H, PRTFDC1, SLC25A21, PID1, RAB39A, TMEM132D, FOXP1, KCNK10, TMTC2, DHCR24, USH2A, FRMD4B, WSCD1, SPTBN1, ZNF385D, NALCN, CCDC3, MGAT5, MYOM1, ZNF385B, CCDC178, AGAP1, KCNIP4, RAB11FIP4, STEAP1B, SYCP2L, PHACTR3, RAB11FIP3, CGNL1, ASTN2, EMID1, KCNMA1, ZSCAN5A, ENOX1, RAD18, ARHGAP44, SNTG2, KCND3, ABLIM2, GPC5, NXPH1, DOCK8, CA10, CSMD2, CHST11, DPYD, ENKD1, SCIN, CCDC148, RPH3A, KCNH1, TENM3, NLRP7, MS4A15, RAPGEF4, WNT7B, LMX1A, ICA1, NLRP13, THSD4, KHDRBS3, SCMH1, FRMD4A, RPS6KA2, NTRK3, MYOCD, XYLT1, LIMS2, CSMD3, PACSIN1, CDR2, MCTP1, SUGCT, LDLRAD4, SORBS2, DCHS2, NIN, SOX5, ARID5B, LNX1, ADAMTS9, ADCY5, CACNB4, PCBP2, PDE4B, ANO4, GABRA5, MARCHF1, CPVL, NKAIN3, DGKB, FGF14, SH3PXD2B, RRP1B, TRIO, LTBP1, TOX3, ADAMTS2, CARMIL1, AGBL4, GRM5, DYSF, PDSS2, HECW1, WNK2, CPNE2, STIM2, LMF1, PTPRM, IRF8, CEP152, TOGARAM2, NRP2, WWTR1, TNFRSF10C, RTN1, CPNE5, SH3GL3, RTN4, NAALADL2, GLT1D1, SH3PXD2A, MRPS22, PDE7B, CNTN6, TMTC1, KIAA1549L, SYNPR, SPIRE1, NCKAP5, PTPRG, REDIC1, NPFFR1, CTNNA3, GALNT14, FAM135B, NXN, NUGGC, LHFPL2, ESRRB, LHFPL3, ZBTB20, LMTK1, ANXA6, COL4A1, BCAS3, MCPH1, SGSM1, ANO1, TPRG1, FECH, DLC1, NT5DC1, JAKMIP1, GMDS, NRXN1, COBL, MGAM2, PCDH15, TTC28, CTNNA2, MIPEP, FARS2, FIP1L1, CACNA1C, GRID2, GABRA2, COL28A1, TEAD1, RIMBP2, NTRK1, ATXN1, TMEM132C, TLN2, ATP2B2, TMEM232, KIF26A, PLSCR5, SHPK, FXN, GOPC, CDH13, HHAT, KANK1, ASS1, EPDR1, TJP1, ADGRA3, USP10, TFDP2, SEMA5A, MPPED1, NPAS3, PRKN, NCMAP
